Gene lists read by software from the paper's tables and supplementary files (Rummagene). Names were converted to human gene symbols, whatever the organism studied; row order is not kept.

Genes (14): BTNL2, CFTR, FBXO43, FOXP1, GHRL, KDR, NEURL1, NHERF1, NOTCH1, OVGP1, PKD1, SPATA31E1, TCP11, TSSK6
Column: 12864_2016_2608_MOESM5_ESM.docx-0-Gene; 12864_2016_Article_2608.nxml--Unnamed_1; 12864_2016_Article_2608.nxml--GENE
Caption: on validation and association results, we distinguished three classes among the high-impact variants (Table **6**)  Most promising high-impact variants in genes contributing to stallion fertilityGeneBTNL2SLC9A3R1GHRLNEURL1KDR

Genes (43): ASB1, BMERB1, BTNL2, CAV2, CCL2, CCT2, CFTR, CLCA4, CLIC4, CREM, E2F1, EIF2B5, ELSPBP1, EPSTI1, FBXO43, FNDC3A, FOXP1, FZD8, GHRL, HMX3, KDR, MMP23B, NECTIN2, NEURL1, NHERF1, NOTCH1, OR1D2, OVGP1, PKD1, PLA2G4B, SLC26A3, SOX17, SPAG1, SPATA31E1, SPATA7, SPTBN4, SRC, STRC, TCP11, TGFBR3, TOPBP1, TP53, TSSK6
Column: 12864_2016_2608_MOESM2_ESM.xlsx-Tabelle1-Unnamed_21

Genes (1217): AAAS, ABAT, ACACA, ACE, ACOD1, ACOX1, ACR, ACRBP, ACRV1, ACSBG1, ACSBG2, ACSL4, ACTB, ACTG1, ACTG2, ACTL7A, ACTN1, ACTN4, ACTR2, ACTR3, ACTRT3, ACVR1B, ACVR2A, ADAD1, ADAM15, ADAM18, ADAM2, ADAM20, ADAM21, ADAM28, ADAM29, ADAM30, ADAMTS1, ADAMTS2, ADCY10, ADCYAP1R1, ADGRG2, ADIG, ADM, ADRA2A, ADRA2C, AFF4, AFG2A, AFG2B, AFP, AGFG1, AGT, AHR, AK1, AK2, AK7, AKAP14, AKAP3, AKAP4, AKR1C3, AKT1, ALKBH5, ALOX15B, ALPL, AMBP, AMH, AMHR2, ANG, ANGPT2, ANKRD7, ANTXR1, ANTXR2, ANXA1, APLN, APLP2, APOB, APOL2, APP, APRT, AQP2, AQP4, AQP7, AR, ARC, ARG1, ARID5B, ARRB1, ARRB2, ARSA, ASB1, ASF1B, ASMT, ASPM, ASTL, ASZ1, ATM, ATP1A4, ATP2B2, ATP6V0A2, ATP6V1E2, ATP7B, ATP8B3, AURKC, AVP, AVPR1A, AXL, B4GALNT1, B4GALT1, BABAM2, BAG6, BAK1, BASP1, BAX, BBS2, BBS4, BCAP31, BCAS2, BCL2, BCL2L1, BCL2L10, BCL2L11, BCL2L2, BCL2L2-PABPN1, BCL6, BIK, BIRC3, BLM, BMF, BMP15, BMP4, BMP5, BMP6, BMP7, BMPR1B, BOK, BOLL, BPY2, BPY2B, BPY2C, BRCA2, BRD2, BRDT, BSG, BSPH1, BTNL2, BUB3, BYSL, CABS1, CABYR, CACNA1H, CAD, CADM1, CALCA, CALCR, CALR, CALR3, CAMK2B, CAMK4, CAPN11, CAPZA3, CAPZB, CAT, CATSPER1, CATSPER2, CATSPER3, CATSPER4, CATSPERB, CATSPERD, CATSPERG, CATSPERZ, CAV1, CAV2, CBS, CBX1, CBX2, CCDC182, CCIN, CCL2, CCNA1, CCNA2, CCNB1, CCNB1IP1, CCNB3, CCND1, CCNI, CCNK, CCT2, CCT3, CCT4, CCT5, CCT6A, CCT6B, CCT7, CCT8, CD44, CD46, CD55, CD9, CDC25B, CDC25C, CDK1, CDK16, CDK2, CDO1, CDY1, CDY1B, CDY2A, CDY2B, CDYL, CECR2, CELF1, CELF3, CELF4, CENPI, CEP57, CETN2, CFTR, CGB7, CHD7, CHRNA7, CHUK, CIMAP1A, CIT, CITED2, CLCA4, CLDN11, CLDN4, CLGN, CLIC4, CLIC5, CLK3, CMPK1, CNOT9, CNR1, CNTFR, COL9A3, COMT, CORIN, CPEB1, CRCP, CREB1, CREB3L4, CREM, CRH, CRHBP, CRHR1, CRISP1, CRISP2, CRISP3, CRTAP, CSDE1, CSF1, CSN3, CTCF, CTCFL, CTNNA1, CTNNB1, CTRB2, CTSH, CTSV, CXADR, CXCR4, CYLC1, CYLC2, CYP11A1, CYP17A1, CYP19A1, CYP1A1, CYP26B1, CYP7B1, DACH1, DACH2, DAZ1, DAZ2, DAZ3, DAZ4, DAZAP1, DAZL, DBH, DBR1, DDO, DDR1, DDX23, DDX25, DDX4, DEDD, DEFB118, DHCR24, DHH, DHODH, DIAPH3, DIRAS3, DLD, DLG1, DMC1, DMRT1, DMRT2, DMRT3, DMRTA1, DMRTC2, DNAAF11, DNAH9, DNAJA1, DNAJC19, DNALI1, DND1, DNMT1, DNMT3A, DNMT3B, DNMT3L, DPCD, DPEP3, DPY19L2, DRC4, DRC7, DRD2, DRD5, DSG1, DUOX2, DYNC1I2, DYNLL1, DYSF, DZIP1, E2F1, EDDM3A, EDDM3B, EDN1, EDNRA, EHMT2, EIF2B2, EIF2B4, EIF2B5, EIF2S2, EIF4G3, EIF4H, EIF5A2, ELL3, ELSPBP1, ENDOU, EPN1, EPO, EPOR, EPSTI1, EPYC, EQTN, ERBB4, ERCC1, EREG, ESR1, ESR2, ETS1, ETV5, EXO1, FABP9, FAM50A, FANCA, FANCD2, FANCG, FANCM, FBLN1, FBXO43, FBXO5, FEM1B, FETUB, FGF10, FGF2, FGF3, FGF8, FGF9, FGFR2, FHL5, FIGLA, FKBP4, FKBP6, FLACC1, FLOT2, FMN2, FNDC3A, FOS, FOSL1, FOXA1, FOXA3, FOXB1, FOXF2, FOXJ1, FOXO3, FOXP1, FRS2, FRZB, FSHB, FSHR, FST, FSTL3, FZD1, FZD10, FZD2, FZD3, FZD4, FZD5, FZD6, FZD7, FZD8, FZD9, GABRB1, GAL3ST1, GAMT, GAPDHS, GATA1, GATA3, GATA4, GATA6, GCNT4, GDF7, GDF9, GEMIN2, GFER, GFRA1, GGN, GGNBP2, GGT1, GHRHR, GHRL, GHSR, GIP, GJA10, GJB2, GLG1, GLI1, GLI2, GLIPR1L1, GLRA1, GLRB, GMCL1, GNAS, GNAT3, GNPDA1, GNRH1, GNRHR, GOPC, GPAT4, GPR149, GPX4, GRIN1, GRN, GSDME, GSTM1, GTF2A1L, H1-1, H1-6, H1-7, H1-8, H2AX, H2BC1, HAT1, HDAC1, HERC2, HERC4, HERPUD2, HEXA, HEXB, HFE, HIF1A, HLA-DRA, HMGA2, HMGB2, HMGCS1, HMX3, HNF1A, HNF4A, HOOK1, HORMAD1, HORMAD2, HOXA10, HOXA13, HOXA2, HOXB13, HOXD13, HPGD, HRAS, HSD11B2, HSD17B3, HSD17B4, HSF1, HSF2, HSF2BP, HSPA1A, HSPA1L, HSPA2, HTT, HVCN1, IDH1, IDO1, IFT38, IFT81, IGF1, IGF1R, IGF2, IGF2R, IGFBP2, IGSF8, IHH, IL12B, IL18, IL1B, IL1RN, IL4, IL4R, IMMP2L, ING2, INHA, INHBA, INHBB, INPP5B, INSL3, INSL6, INSR, INSRR, INTS13, IQUB, IRX5, ITGA1, ITGB1, ITGB5, IZUMO1, JAG2, JAM3, JUP, KAT8, KATNAL1, KCNE1, KCNQ1, KCNU1, KDM1A, KDM1B, KDM2B, KDM3A, KDM4C, KDM5D, KDR, KHDRBS3, KHSRP, KIF6, KISS1, KIT, KITLG, KLF17, KLF9, KLHDC3, KLHL10, KLK14, KNL1, KPNA6, KRT9, LCN6, LDHC, LEP, LFNG, LGR4, LHB, LHCGR, LHX8, LHX9, LIF, LIG3, LIMK2, LIN28A, LNPEP, LRP6, LRRC32, LSM1, M1AP, MAEL, MAFF, MAK, MAMLD1, MAP3K4, MAP7, MAPK8IP2, MARF1, MAS1, MAST2, MBD2, MCM8, MCM9, MEA1, MED1, MEI1, MEI4, MEIG1, MEIOB, MEN1, MERTK, MEST, MFGE8, MGST1, MICAL2, MKI67, MKKS, MLH1, MLH3, MMP14, MMP19, MMP2, MMP23B, MMP9, MND1, MNS1, MORC1, MOV10L1, MPHOSPH10, MRE11, MSH2, MSH3, MSH4, MSH5, MSH6, MSL1, MSL2, MSL3, MST1, MST1R, MSTN, MTHFR, MTNR1A, MTOR, MYCBP, MYCBPAP, MYH9, NANOG, NANOS2, NANOS3, NBN, NCF2, NCOA1, NCOA3, NCOA4, NCOR2, NDRG3, NDUFS6, NECTIN2, NECTIN3, NEK2, NEURL1, NHERF1, NIPBL, NKX2-1, NKX3-1, NLRP14, NLRP5, NME2, NME5, NME7, NME8, NOBOX, NOG, NOS3, NOTCH1, NPAP1, NPAS3, NPFF, NPHP1, NPM2, NPPA, NPY5R, NR0B1, NR2C2, NR2F2, NR5A1, NR6A1, NRIP1, NRK, NTF3, NTRK1, NUP210L, NUPR1, OAZ3, OCA2, ODF1, ODF2, ODF4, OOEP, OR10J1, OR1D2, OR2H2, OR7C1, OSGIN2, OSR1, OVGP1, OVOL1, OXT, OXTR, P2RX1, P3H4, PACRG, PAFAH1B1, PAFAH1B2, PAFAH1B3, PAM, PANK2, PAPPA, PAQR5, PAQR7, PAQR8, PARK7, PARN, PATE4, PATZ1, PAX2, PAX5, PAX8, PBX1, PCDHGA4, PCSK4, PCYT1B, PDE3A, PDE3B, PDGFRA, PDILT, PGAM2, PGF, PGK2, PGM3, PGR, PHC2, PI3, PIAS1, PICK1, PIM2, PITX2, PIWIL1, PIWIL2, PIWIL3, PIWIL4, PKD1, PKDREJ, PLA2G4B, PLA2G6, PLAG1, PLCB1, PLCD4, PLCZ1, PLD6, PLEKHA1, PLPP1, PLPP3, PLTP, PMCH, PMS1, PMS2, PNMA1, POFUT3, POLG, POLR1B, POMT1, POT1, PPARD, PPAT, PPP1R1B, PPP2CA, PPP2R2B, PRDM14, PRDM9, PRDX4, PRKACA, PRKACG, PRKAG1, PRKAR1A, PRKDC, PRL, PRLHR, PRLR, PRM1, PRM2, PRM3, PRMT7, PROK2, PRPF3, PRPF4, PRPF6, PRPF8, PRPS1L1, PRSS21, PSAP, PSG1, PSG2, PSG3, PSG5, PSG6, PSG9, PSMC3IP, PSMD13, PSME4, PTCHD3, PTEN, PTGDR, PTGFR, PTGS2, PTHLH, PTK2, PTK2B, PTPN11, PTTG1, PXT1, PZP, QKI, RAB13, RAB3A, RACGAP1, RAD1, RAD18, RAD21, RAD21L1, RAD23A, RAD23B, RAD50, RAD51, RAD51B, RAD51C, RAD51D, RAD52, RAD54B, RAD54L, RAMP2, RARA, RASGRF1, RBBP8, RBM7, RBMY1B, RBMY1J, RBP4, RCBTB2, RDH10, REC8, RECK, REN, RGS2, RHBDD1, RHOXF1, RIF1, RNASE10, RND2, RNF114, RNF151, RNF17, RNF212, RNF38, RNF8, ROBO2, ROGDI, ROPN1B, ROR2, ROS1, RPA1, RPGR, RPL10L, RPL29, RPL39L, RPS27A, RPS6KA2, RPS6KA4, RPS6KA5, RPS6KB1, RRM1, RSPH1, RSPO1, RUVBL1, RXFP1, RXFP2, RXRA, RXRB, SAE1, SALL1, SBF1, SCAF11, SCGB1A1, SCMH1, SCN8A, SDC1, SELENOP, SEMG1, SEMG2, SEPTIN12, SEPTIN4, SERPINA5, SERPINB5, SERPINE2, SF1, SF3A3, SF3B1, SF3B3, SF3B4, SFMBT1, SFN, SFRP1, SFRP2, SFRP4, SFRP5, SGO1, SGO2, SGPL1, SHBG, SHH, SIAH1, SIRT1, SIX5, SKIL, SLC22A16, SLC26A3, SLC26A6, SLC26A8, SLC29A1, SLC2A8, SLC6A4, SLC9C1, SLCO4C1, SLIT2, SLU7, SMAD1, SMAD5, SMAD9, SMARCA2, SMC1A, SMC1B, SMC2, SMC3, SMCP, SMO, SNRNP40, SNRPN, SOD1, SOHLH1, SOHLH2, SORD, SOX15, SOX17, SOX2, SOX3, SOX30, SOX8, SOX9, SP2, SP3, SPA17, SPACA1, SPACA3, SPACA4, SPACA5B, SPACA7, SPAG1, SPAG11B, SPAG16, SPAG17, SPAG4, SPAG6, SPAG8, SPAG9, SPAM1, SPANXA1, SPANXA2, SPANXB1, SPATA1, SPATA13, SPATA16, SPATA17, SPATA18, SPATA19, SPATA2, SPATA20, SPATA21, SPATA22, SPATA24, SPATA25, SPATA2L, SPATA3, SPATA31A1, SPATA31A3, SPATA31A5, SPATA31A6, SPATA31A7, SPATA31D1, SPATA31E1, SPATA32, SPATA33, SPATA4, SPATA6, SPATA6L, SPATA7, SPATA9, SPATC1, SPATC1L, SPATS1, SPATS2, SPATS2L, SPDYA, SPEF2, SPEM1, SPESP1, SPIN1, SPIN2A, SPIN2B, SPIN3, SPIN4, SPINK1, SPINK13, SPINK2, SPIRE1, SPIRE2, SPMAP2, SPO11, SPTBN4, SRC, SRD5A1, SRPK1, SRRM1, SRSF10, SRSF4, SRY, SSTR1, SSTR2, SSTR3, STAG1, STAG2, STAG3, STAR, STAT3, STAT5A, STAT5B, STC1, STC2, STK11, STK31, STOX2, STRA6, STRA8, STRBP, STRC, STS, STX2, STYX, SULT1E1, SUN1, SUN5, SUV39H1, SUV39H2, SV2B, SYCE1, SYCE1L, SYCE2, SYCE3, SYCP1, SYCP2, SYCP3, SYT6, SYT8, TAC1, TAC3, TACR1, TAF1L, TAF4, TAF7L, TBATA, TBC1D21, TBP, TBPL1, TBX3, TBXA2R, TBXT, TCF21, TCF7, TCF7L2, TCFL5, TCP1, TCP11, TDRD1, TDRD12, TDRD5, TDRD6, TDRD7, TDRD9, TDRKH, TDRP, TEAD4, TEKT2, TERF2, TESC, TESK1, TESK2, TESMIN, TET3, TEX101, TEX11, TEX12, TEX14, TEX15, TEX22, TFAP2C, TFCP2L1, TGFB1, TGFB2, TGFBR1, TGFBR2, TGFBR3, TH, THBD, THRA, THRB, TIMP4, TK1, TLR3, TLR5, TMED2, TMEM190, TMEM95, TMF1, TNFSF10, TNP1, TNP2, TOB2, TOP2A, TOP2B, TOP3A, TOPBP1, TOX2, TP53, TP63, TPGS1, TPST2, TRA2B, TRIM27, TRIM36, TRIP13, TRO, TSGA10, TSNAX, TSNAXIP1, TSPY1, TSPY10, TSPY2, TSPY3, TSPY4, TSPY8, TSSK1B, TSSK2, TSSK3, TSSK4, TSSK6, TUBD1, TUBG1, TUBGCP3, TXNDC2, TXNDC8, TXNL4A, TYRO3, UBA2, UBA52, UBAP2L, UBB, UBC, UBD, UBE2A, UBE2B, UBE2I, UBE3A, UBR2, UBTF, UCN, UMPS, UPRT, USF2, USP42, USP8, USP9X, UTF1, UTP14C, VCX, VDR, VEGFA, VEZT, VGF, VIPAS39, VMO1, VMP1, WBP2NL, WDR33, WDR77, WDR83, WEE2, WFDC2, WIPF3, WNT2B, WNT4, WNT5A, WNT7A, WNT9B, WT1, XDH, XRCC2, XRN2, YBX2, YBX3, YY1, ZAN, ZBTB16, ZFP41, ZFP42, ZFPM2, ZFX, ZGLP1, ZMIZ1, ZMYND15, ZNF296, ZNF318, ZNF35, ZNF541, ZP1, ZP2, ZP3, ZP4, ZPBP, ZPBP2, ZSCAN2, ZW10
Column: 12864_2016_2608_MOESM1_ESM.xlsx-total-Unnamed_5

Genes (15): BTNL2, CFTR, FBXO43, FNDC3A, FOXP1, GHRL, KDR, NEURL1, NHERF1, NOTCH1, OVGP1, PKD1, SPATA31E1, TCP11, TSSK6
Column: 12864_2016_Article_2608.nxml--Gene

Genes (9): CFTR, FBXO43, FOXP1, NOTCH1, OVGP1, PKD1, SPATA31E1, TCP11, TSSK6
Column: 12864_2016_Article_2608.nxml--Unnamed_3

Genes (5): BTNL2, GHRL, KDR, NEURL1, NHERF1
Column: 12864_2016_Article_2608.nxml--Unnamed_7

Paper: PMC4832559
